Source: Rummagene, which extracts columns of genes from supplementary tables. Genes are given as human symbols even where the study used another organism, and not in the table's order.

Genes (10): C12orf57 C2 C3 C4A C5 C6 C7 C9 PLAC8 SUPT20H
Column: jao-2022-00367.nxml--Subject
Caption: dB HL in the right ear and 42.8±22.3 dB HL in the left ear. **Table 1**  Demographic information of the hearing amplification system subjectsRtC1C2C3C4C5C6C7C8C9C10C11C12C13C14C15

Paper: PMC10126585
